Source: Rummagene, which extracts columns of genes from supplementary tables. Genes are given as human symbols even where the study used another organism, and not in the table's order.

Genes (17): BIRC5, CCND1, CD44, FZD2, FZD9, GAPDH, HES1, HES2, HES5, HES7, HEY1, HEY2, HEYL, MMP7, POFUT1, SOX2, TFF3
Column: mmc1.docx-0-Human_genes
Caption: as an endogenous control. The primers used in this study can be found in **Supplementary table 1**  Supplementary Table 1All the primers used in this article were listed below

Paper: PMC6642334
